Paper: PMC11108215
Source: Rummagene, which extracts columns of genes from supplementary tables. Genes are given as human symbols even where the study used another organism, and not in the table's order.

Column: pone.0304220.s005.xlsx-Data_VOC-Unnamed_1
Genes (5): CFB, CFTR, TDO2, TF, AQP1
